Source: Rummagene, which extracts columns of genes from supplementary tables. Genes are given as human symbols even where the study used another organism, and not in the table's order.

Genes (14): HDAC10, SIRT4, HDAC5, HDAC3, SIRT2, HDAC8, SIRT5, HDAC9, HDAC7, HDAC2, SIRT3, ST6GALNAC4, SIRT7, SIRT6
Column: jgc-12-02-153.nxml--Class
Caption: The general information of HDACs and the commonly used HDAC inhibitors are summarized in **Table 1**  The HDAC family: classification, localization, substrates and functionsIHDAC2HDAC3HDAC8IiaHDAC5HDAC7HDAC9IIbHDAC10IIISIRT2SIRT3SIRT4SIRT5SIRT6SIRT7IV

Paper: PMC4394331
